Paper: PMC6377734
Source: Rummagene, which extracts columns of genes from supplementary tables. Genes are given as human symbols even where the study used another organism, and not in the table's order.

Column: 13075_2019_Article_1846.nxml--Gene_symbol
Caption: Of these **2**  Proteins important for separation between patients before and after infliximab treatmentZ scoreCADM3IGFBP7PTPRNAPOHFGGA1BGB2MC7CFBC4BHPX
Genes (11): APOH, HPX, FGG, C7, CFB, PTPRN, A1BG, C4B, IGFBP7, B2M, CADM3

Column: 13075_2019_1846_MOESM1_ESM.xlsx-Supplementary_table_1-Unnamed_1
Caption: list of the identified proteins and their statistical results are provided in Additional file **1**  Table S1. Proteins significantly altered in CSF of polyarthritis patients after 8 weeks of infliximab treatment identified by unbiased label-free proteomic profiling and analysed by Wilcoxon signed rank test. Table S2. Full list of proteins detected in proteomic assay. Treatment effect was tested by Wilcoxon signed rank test for paired polyarthritis samples at baseline and after 8 weeks of infliximab treatment. p < 0.05 are marked in red. Table S3. Proteins detected by proteomic profiling contributing the most to the separation of arthritis CSF samples at baseline and after 8 weeks of infliximab treatment. Table S4. Proteins detected in proteomic profiling in CSF of polyarthritis patients overlapping with proteins detected in CSF in other diseases as well as proteins identified as differentially expressed or regulated in these diseases. (XLSX 58 kb)
Genes (28): IGFBP7, FGB, PTPRN, CNTN1, SPOCK1, C4B, SERPINC1, PTPRD, KNG1, C2, LRG1, CADM3, C7, RBP4, BCAN, QSOX1, HPX, HEATR1, PAM, FGG, CALR, B2M, CD44, SERPINA3, CFB, APOH, A1BG, C1QB

Column: 13075_2019_1846_MOESM1_ESM.xlsx-Supplementary_table_2-Unnamed_1
Genes (264): KLK6, FBLN5, CHI3L1, DKK3, OPCML, DBI, APOA4, IGFBP7, F2, VGF, COL6A1, ECM2, PLXDC2, CNTNAP2, LGALS3BP, COL18A1, SERPINC1, CPVL, NTM, TF, NEGR1, VSTM2A, CDH15, CFHR1, LY6H, C1QA, GRIA4, LUM, CP, SDF4, SCG2, ITIH2, NPPC, VTN, CADM3, SERPINF2, PRNP, PLG, SPOCK1, SLITRK1, FCGBP, CNDP1, C8A, PAM, C1S, CNTNAP4, C6, APOC3, CHGB, TGFBI, C4A, SAA4, PIK3IP1, ALCAM, CTSD, HEATR1, SPP1, MOG, APOD, CSPG5, FGG, NRXN3, AGT, C1QC, CNTN2, AMBP, CPE, ENDOD1, SERPINF1, HP, CGREF1, COL1A1, SCG3, AXL, APOA2, CD44, GSN, PSAP, SERPINA1, HABP2, GM2A, EFEMP1, MMP2, PKM, C4B, RBP4, PLTP, HEXB, SOD1, ATRN, NFASC, MCAM, GC, KLKB1, IGSF8, APOH, LAMC1, TTR, MFAP4, NCAN, NID1, IGF2, LSAMP, C8B, FGB, CADM4, NRXN1, CSF1, HRG, KRT9, BTD, SPARCL1, ALDOC, TMEM132A, NPC2, EPHA5, ITIH1, SEZ6L2, SEMA7A, PTPRN2, C16orf89, CD14, C8G, CFB, ITIH4, APOA1, NELL2, LMAN2, PTPRD, SELENOP, AEBP1, SPARC, NCAM1, CTSL, SERPINA4, KRT10, SERPINA6, MEGF8, PRKCSH, CHL1, CACNA2D1, ATR, FCRL5, FAM3C, IGFBP6, AGA, UBB, C1R, ECM1, SOD3, DPP7, B2M, CD99L2, CUTA, LCAT, AHSG, RNASE1, TMEM198, THY1, PTGDS, PTPRZ1, A1BG, FBLN1, C7, SERPIND1, CDH13, SCG5, EPHA4, GPX3, ACTA2, FGA, CADM1, SERPINA3, KRT1, CNTN1, APOC2, C5, ATP6AP1, LDHB, CTSB, SERPINI1, GOT1, TIMP2, CFHR2, CHGA, NUCB1, LTBP4, SIRPA, NCAM2, C3, ICOSLG, AGRN, LAMP2, SEZ6L, PCOLCE, A2M, CRTAC1, COL1A2, RELN, ORM1, DAG1, CFI, CDH2, PCSK1N, IDS, PLXND1, SERPINA7, HSPG2, ORM2, TPI1, PROS1, CLEC3B, HSP90B1, APP, AFP, F12, NBL1, NPTXR, GOLM1, LYZ, IGFBP2, QSOX1, SERPING1, KNG1, CFH, BCAN, APOE, NRCAM, CNTFR, AFM, NEO1, TIMP1, PEBP1, SLC25A14, PTPRN, CFD, PON1, AZGP1, C9, C1QB, C2, APLP1, CSF1R, F5, CALR, LRG1, PEBP4, ENPP2, ALB, APLP2, SCRG1, ISLR, PENK, FN1, HPX, NPTX1, LRRC4B, APOL1, OGN, PGLYRP2, CLU, ADAMTS1, OMG, CLSTN1

Column: 13075_2019_1846_MOESM1_ESM.xlsx-Supplementary_table_4-Unnamed_2
Genes (213): CNDP1, LGALS3BP, C5, MEGF8, KRT10, NEO1, CRTAC1, DKK3, CTSD, ITIH2, NRXN3, CNTN2, GPX3, CDH2, RELN, CHGB, C7, AZGP1, GOT1, ENPP2, AFM, PAM, PTPRD, KLKB1, SOD1, TMEM132A, LMAN2, CDH13, C4A, KNG1, C16orf89, C1QB, GSN, NPTX1, SERPING1, ICOSLG, ITIH1, GC, IDS, APOA1, APOD, PLG, CHGA, SLITRK1, SPARC, C2, TF, NTM, SERPINC1, CNTNAP2, NRCAM, SEZ6L2, A2M, C1S, SOD3, KRT1, TIMP1, CTSB, CP, ORM2, SMOC1, C9, NCAM2, OPCML, ALDOC, PLXDC2, BTD, LCAT, APOH, DPP7, BCAN, CADM1, SAA4, PTPRZ1, IGF2, CACNA2D1, CHL1, CGREF1, SEZ6L, FGB, NUCB1, PGLYRP2, SERPINA7, ORM1, GM2A, CLU, CFB, DAG1, FCGBP, FAM3C, AHSG, ISLR, APLP1, RBP4, CNTNAP4, FBLN5, A1BG, PEBP4, CFI, PCSK1N, PRKCSH, SERPINA3, RNASE1, TPI1, VSTM2A, SPARCL1, AXL, C3, AGT, PLTP, VGF, EFEMP1, HRG, LTBP4, PTGDS, TGFBI, MMP2, FN1, SERPINF2, LRRC4B, LSAMP, C1R, COL18A1, LRG1, KLK6, NEGR1, IGSF8, IGFBP2, F2, CADM3, PKM, HPX, C6, PRNP, SERPIND1, CPE, IGFBP7, C1QC, NCAN, CFD, TTR, CD44, VTN, ALCAM, CFHR1, F5, LY6H, PEBP1, AGRN, PROS1, NFASC, B2M, NPTXR, GRIA4, COL1A1, ALB, APLP2, CLSTN1, ECM2, SELENOP, ECM1, CNTN1, SERPINI1, F12, COL1A2, PCOLCE, HSPG2, COL6A1, ITIH4, QSOX1, NCAM1, FBLN1, SPP1, APOL1, CHI3L1, NID1, CD14, C8A, SIRPA, C8B, APOE, MCAM, KRT9, CALR, NELL2, FGG, FGA, CTSL, LUM, AGA, TIMP2, EPHA4, SERPINA4, SCG3, C8G, THY1, CNTFR, APP, SCG2, SERPINF1, ENDOD1, IGFBP6, GOLM1, PTPRN, AMBP, HP, CADM4, SEMA7A, NRXN1, APOA4, CFH, ATRN, CLEC3B
